Paper: PMC13780201
Source: Rummagene, which extracts columns of genes from supplementary tables. Genes are given as human symbols even where the study used another organism, and not in the table's order.

Column: 13567_2026_1878_MOESM2_ESM.xlsx-Additional_file_2-gene_name
Genes (568): A2M, AASDH, ABCA3, ABCC1, ABCG1, ACE2, ACTN1, ACTN3, ACTN4, ADA2, ADAM19, ADAMTSL4, ADD1, ADRA1B, ADRA2A, ADRA2C, AFF1, AGPAT1, AHRR, AJM1, AK9, AKAP13, AKNA, ALOX15, ANKRD11, ANKRD55, ANPEP, AP3D1, APBA2, APBB1IP, ARAP1, ARAP3, ARC, ARHGAP1, ARHGAP15, ARHGAP17, ARHGEF11, ARHGEF18, ARID1A, ARSH, ASIC3, ASPHD2, ASRGL1, ATG2A, ATP2A3, ATP6V0A1, ATP6V1C1, ATXN1, ATXN2L, ATXN3, ATXN7, B4GALNT4, BAIAP2L1, BAZ2A, BCL11A, BCL2L11, BCL2L15, BCL6, BCL9L, BCOR, BCORL1, BEAN1, BICC1, BICDL1, BICRA, BMP8B, BMX, BRD4, BRF2, BTBD18, C1QB, CA5A, CA9, CACNA1D, CALB2, CAMK1D, CAMK2N2, CAMTA2, CASTOR2, CBL, CBX6, CCDC73, CCL2, CD24, CD70, CD82, CD84, CDC25B, CDH4, CEACAM1, CENPV, CHD3, CHD7, CHRD, CHRNA7, CIC, CLCN1, CLEC12A, CLEC4A, CLEC4E, CLEC7A, CMIP, CMPK2, CMTR2, CNKSR3, CNTN1, CNTN2, COBL, COL9A2, COMT, COPG1, COPS9, COTL1, CR2, CRACR2A, CRAMP1, CREBBP, CSF1R, CSF2RB, CTC1, CXCL10, CXCL9, CXCR4, CYFIP2, DAAM2, DAPK2, DAPL1, DHX58, DIAPH1, DIRAS3, DIS3L2, DMRTB1, DNAH17, DNTT, DOK5, DUSP16, DUSP8, DYNC1H1, ECE1, EDN1, EEIG1, EFHB, EFHC2, EGR3, EIF2AK2, EIF2S3, EIF3F, EIF4EBP1, ELF4, EMP1, ENG, EP300, EP400, EREG, ESF1, ESYT1, ETV6, EVL, EYA4, FAH, FAM114A1, FAM131B, FAM20A, FASN, FAT3, FBRS, FBXO11, FCGR1A, FEM1C, FER1L5, FHOD1, FLNB, FMNL1, FN1, FOXN3, FOXO3, FOXP1, FSCN1, FSTL1, FTO, FUS, FYB1, G6PD, GANAB, GATA1, GATA2, GATAD2B, GCA, GCSAML, GFI1B, GFRA2, GHSR, GJB1, GJB7, GLIS3, GNAO1, GPATCH8, GPD1L, GPRC5B, GPRIN2, GPSM3, GRAMD1B, GSDME, GSE1, GTF2E1, GTF3C1, H1-4, H6PD, HCFC1, HECTD4, HEG1, HERC5, HERC6, HES1, HIGD1C, HIP1, HIPK2, HIVEP2, HIVEP3, HJURP, HNRNPUL2, HOXA4, HRH4, HS3ST1, HS3ST2, HSBP1, HSPG2, HTT, HUWE1, IDI1, IFI35, IFI44L, IFI6, IFIT1, IFIT3, IFIT5, IGF2, IGF2R, IL10RB, IL12B, IL3RA, INPP5D, INPP5K, INSYN2A, INTS1, IP6K3, IRF7, ISG15, ITGA9, ITPR3, KAT6A, KAZALD1, KCNC3, KCNIP1, KCNT1, KCP, KCTD17, KIAA1671, KIF5A, KIFAP3, KIRREL1, KLF12, KLF3, KLHDC1, KMT2A, KMT2C, KMT2D, KYNU, LAMA5, LAMC2, LAMP3, LDLRAP1, LENG8, LIMD1, LMAN2L, LMNA, LRMDA, LRP1, LRP10, LRRC63, LTB4R2, LTBP1, LXN, LYPD4, MACF1, MACROD2, MADD, MAJIN, MAML2, MAML3, MAP1LC3B, MAP4K4, MAST3, MB21D2, MBD6, MCL1, MDC1, MDH2, MDN1, ME1, MED12, MED13L, MED26, MEF2D, MELTF, MESP2, MINK1, MLC1, MLXIP, MLYCD, MMP16, MMP25, MMP9, MMS19, MOGAT1, MOV10L1, MOXD1, MRTFA, MSANTD3, MT-CYB, MT-ND1, MT-ND4, MT-ND5, MTCL2, MTOR, MX1, MX2, MYH15, MYH9, MYO1F, MYO9B, NAAA, NAV1, NAV2, NBEAL2, NCF1, NCOA2, NEDD4L, NFATC1, NFIC, NHERF1, NKD1, NKG7, NKX3-1, NLN, NOL4L, NOL6, NOTCH1, NOTCH2, NOXA1, NPR1, NPTX2, NR2E1, NR2E3, NR4A1, OLFM3, OSCAR, OTUD7B, PACS1, PACSIN2, PADI3, PAPLN, PARL, PARP9, PCBP1, PCDH19, PCDH20, PCNX3, PDE1C, PDGFB, PDLIM3, PEAK1, PIK3CD, PKHD1L1, PKIA, PLAGL2, PLCG2, PLEC, PLEKHG2, PLEKHM1, PNPT1, POLA2, POLR2A, POM121C, PPAN, PPARD, PPARGC1B, PPFIBP1, PPM1E, PPM1H, PRAG1, PRAM1, PRDM1, PREX1, PRICKLE2, PRKCB, PRKD2, PRPF8, PRR12, PRR18, PRR36, PRR5L, PRRC2A, PRRC2B, PRUNE2, PTGIS, PTK2B, PTPRF, PTPRM, PTPRN2, PXN, PXYLP1, RAD51AP1, RAI1, RAP1GAP2, RAP2A, RASSF5, RAVER1, RCAN3, RERE, RFTN1, RGS3, RHOA, RHOG, RIGI, RIN3, RIPOR1, RIPOR2, RND1, RNF212, RNF217, RNF44, RNPEPL1, RORA, RSAD2, RTN3, RTN4RL2, RTP4, RUNX1, RUNX1T1, RUNX2, RUNX3, RUSC2, SACK1G, SBDS, SCAMP1, SCIN, SDF2L1, SDK1, SDS, SEC16A, SELENON, SEMA5A, SEPTIN6, SERINC2, SETD1A, SETD1B, SFRP1, SH2D3C, SH3BP1, SHMT1, SIDT2, SIK3, SIPA1L2, SIPA1L3, SLAMF6, SLC27A2, SLC2A9, SLC35D1, SLC35D3, SLC38A4, SLC39A4, SLC40A1, SLC44A3, SLC45A3, SLC6A6, SLCO3A1, SMARCC2, SMIM8, SORL1, SP2, SPATA25, SPEN, SPRY2, SPTAN1, SRCAP, SREBF1, SREBF2, SRRM2, SSH1, SSH2, STAC2, STAP2, STXBP1, SYNGR1, SZT2, TAF4, TAFA2, TAPBP, TBXA2R, TCF20, TCP11, TDRD5, TEP1, TESC, TET3, TGFB1, THNSL1, THSD1, TIGD3, TLN2, TLR10, TMEM127, TMEM132B, TMEM135, TMEM154, TMEM184B, TMEM243, TMEM43, TMEM94, TNFAIP6, TNRC18, TOM1L1, TP53I11, TPH1, TPST2, TRPM1, TRPM2, TRRAP, TSHZ3, TSN, TUBA4A, TUBB6, UBA1, UBAP1L, UBR4, ULK1, UROD, USP18, UST, VAC14, VWA5B2, WAS, WASF2, WBP2, WDR75, WFIKKN2, WLS, WNK1, YBX1, YLPM1, ZBP1, ZDHHC18, ZDHHC2, ZER1, ZFAND3, ZFPM1, ZNF385A, ZNF461, ZNF469, ZNF541, ZNF622, ZNF704, ZNF804B, ZNFX1, ZSWIM6, ZYX, ZZEF1
